Paper: PMC11091758
Gene lists read by software from the paper's tables and supplementary files (Rummagene). Names were converted to human gene symbols, whatever the organism studied; row order is not kept.

Column: jamanetwopen-e2410754.nxml-Table_2-Variant
Genes (5): GAA GALC GBA1 GLA SMPD1
